Gene lists read by software from the paper's tables and supplementary files (Rummagene). Names were converted to human gene symbols, whatever the organism studied; row order is not kept.

Genes (13): AHR ASIC3 CDH23 CLOCK ERBB4 GALR2 PHLPP1 PRLHR PTTG1IP RPTOR RXRG SIX3 THRB
Column: 12902_2020_495_MOESM1_ESM.docx-0-Gene_symbol
Caption: man was found to have optic disc swelling by his optometrist. MRI revealed a 7.**1**  Additional file 1. Supplementary Methods, Figures and Table

Paper: PMC6988286
